Paper: PMC6103745 (part 5 of 5)
Source: Rummagene, which extracts columns of genes from supplementary tables. Genes are given as human symbols even where the study used another organism, and not in the table's order.

Column: elife-37184-fig4-data1.xlsx-Overlap_A3SS-Unnamed_1
Caption: were regulated by both QKI and RBFOX1 (Figure 4A, Figure 4—figure supplement 1A and **Figure 4—source data 1**)  QKI and RBFOX1 overlapping events
Genes (15): ELOVL1, PSAP, PLAGL1, MIGA2, FN1, ZBTB44, PXN, ILF3, SMTN, AP1G2, CIRBP, BLTP1, RIC8A, CDK10, SKIC8

Column: elife-37184-fig4-data1.xlsx-Overlap_A5SS-Unnamed_1
Caption: were regulated by both QKI and RBFOX1 (Figure 4A, Figure 4—figure supplement 1A and **Figure 4—source data 1**)  QKI and RBFOX1 overlapping events
Genes (23): POLR2G, ARL6IP4, CENATAC, INPP5K, MT1X, OSBPL3, POGLUT1, CD46, EIF4G2, POPDC3, SNRNP70, DEDD2, ADCY6, ATXN2L, LIG1, AKR1B1, ALDH3B1, GALT, NME3, NDUFB10, ADD1, ATP5F1A, CCDC14

Column: elife-37184-fig4-data1.xlsx-Overlap_MXE-Unnamed_1
Caption: were regulated by both QKI and RBFOX1 (Figure 4A, Figure 4—figure supplement 1A and **Figure 4—source data 1**)  QKI and RBFOX1 overlapping events
Genes (17): TPM2, TPM1, MACROH2A1, TCF3, PSAP, RELCH, OGDH, POLR2G, CD44, ADAM15, FRMD8, SLC38A9, RALY, FUBP1, QTMAN, SNRPN, RNPEP

Column: elife-37184-fig4-data1.xlsx-Overlap_RI-Unnamed_1
Caption: were regulated by both QKI and RBFOX1 (Figure 4A, Figure 4—figure supplement 1A and **Figure 4—source data 1**)  QKI and RBFOX1 overlapping events
Genes (85): RMND5B, METTL17, NDUFS7, CYTH2, DGKA, THOC6, COL7A1, ACAD8, TRIM22, ADAMTS1, SLC27A1, DCXR, ANAPC4, TMEM129, COQ6, MTX1, AP1G2, RBM5, DDX24, WBP1, L3MBTL2, ACADVL, DGCR8, U2AF1, ACTG1, NDUFA10, TINAGL1, AAMP, RPL10, SCARB1, TSPAN17, NELFE, EIF4A1, SF3A2, CIAO1, CPNE1, ITGA3, LMNA, DDX39A, TCF25, NEURL4, AKR1B1, GSTZ1, DDX5, DDX39B, DPM2, ADM, WDR11, SUN2, RNF213, BMAL1, PTGES2, EML3, AKT2, NAGK, GSTK1, EWSR1, NARF, MT1E, MAN2B1, ARL6IP4, ILF3, TUBGCP4, HRAS, ATXN2L, FLOT1, ACAA1, COX4I1, MAEA, TAP1, IDH3B, ZBED11, UBXN4, ZNF446, TPM1, RAD54L2, PLCD4, GSDMD, PICK1, RMC1, DCTN3, MOV10, TMEM41B, HSPA9, SRRM1

Column: elife-37184-fig4-data1.xlsx-Overlap_SE-Unnamed_1
Caption: were regulated by both QKI and RBFOX1 (Figure 4A, Figure 4—figure supplement 1A and **Figure 4—source data 1**)  QKI and RBFOX1 overlapping events
Genes (140): NOL8, ADCY6, CDAN1, PPIA, PXN, CLSTN1, MYO1B, GLS, ENAH, PXDN, ILK, RAI14, MSANTD3, DTYMK, BAIAP2, EPHA2, PHLDB2, FBXL6, APP, PRRC2A, PLEKHA1, SLK, EMSY, GPR137, MKNK1, MYO18A, RPS24, CD44, MAGOHB, MARK3, RAD1, ACLY, PIGU, HNRNPDL, MAEA, F3, DEPDC1, ADD3, ESYT2, MAP4K4, PTPRM, RALY, GGA3, RAB1A, PHLDB1, AP2M1, FRMD8, SPAG9, CMIP, WNK1, CTSC, EIPR1, TTI2, FKBP10, KIFC3, MPRIP, STX3, NEDD4L, EXOC1, ST7, CTTN, TBC1D14, STYXL1, CCDC50, PCM1, IQCB1, CCDC14, NUMB, DNM2, CDC42BPG, RAB5IF, SRSF3, MED1, FLNB, LSR, FAT1, B3GALNT2, MEAF6, ELOVL1, USP54, STAU1, PHC2, CA12, POLR2G, TOR2A, SLC38A1, MAP3K7, MPDU1, HRAS, HNRNPC, KLC1, TM7SF3, LMAN2L, NRIP3, HNRNPA2B1, PIGT, APLP2, GOLGA8A, GAS6, SPAST, LRRFIP1, RALGAPA1, RBCK1, MXRA7, ANXA2, ARHGAP22, NTM, MTHFD1, LDLR, RELCH, MST1R, TRMT11, NOB1, CNN2, FN1, WBP1, DTNB, ATG10, TPM1, PAK1, ATP5F1C, NSMCE2, MON2, SNRNP70, SP100, NDUFV1, ELMOD3, ZNF75A, BLOC1S6, DUSP6, CAMK2G, GPATCH8, TMEM51, GPR107, ARAP1, COQ5, BMP2, SPIRE1, EIF4G2, DYRK3
